Source: Rummagene, which extracts columns of genes from supplementary tables. Genes are given as human symbols even where the study used another organism, and not in the table's order.

Genes (8): ANKRD11, COL1A1, COL1A2, COL2A1, FGFR2, FGFR3, PTPN11, SOS1
Column: 41421_2022_Article_457.nxml--Screening_results

Paper: PMC9562363
